Paper: PMC2747343
Source: Rummagene, which extracts columns of genes from supplementary tables. Genes are given as human symbols even where the study used another organism, and not in the table's order.

Column: PG-90394-2008.nxml--Gene_Name
Caption: including interleukin-2 (IL-2) that was not annotated by Affyprobeminer were analyzed by quantitative PCR (**Table 3**)  Results for qPCR assays and correlation with microarray dataAFT 4BAXBCL2A1CATCTNNB1ESR1FUSGPNMBHBBIFNGIL2IL15MALNQO1PA2G4PLAURPRDX1SERPINB9SOD1UCP2XBP1XCL1
Genes (21): XCL1, FUS, HBB, BCL2A1, IL15, SERPINB9, IL2, PLAUR, GPNMB, IFNG, SOD1, UCP2, ESR1, MAL, PA2G4, PRDX1, CTNNB1, XBP1, BAX, NQO1, CAT
